Gene lists read by software from the paper's tables and supplementary files (Rummagene). Names were converted to human gene symbols, whatever the organism studied; row order is not kept.

Genes (481): ABCA3, ABCA7, ABHD1, ABI3, ACAD10, ACAD8, ACADM, ACAN, ADAM11, ADAM18, ADAMTS13, ADGRA2, ADGRL3, ADIG, ADORA1, AFF2, AFTPH, AGBL5, AGRN, AHCY, AKR1D1, ANGPTL2, ANKDD1A, ANKRD27, ANKRD42, ANKRD52, ANKRD54, ANKZF1, ANO6, APBA3, APH1A, APOL4, ARFGAP1, ARL1, ARPC4, ARPP21, ASCL2, ATF6B, ATM, ATP8B2, BACE1, BAK1, BCAS3, BCL7A, BRSK2, BTK, BTN1A1, C11orf52, C1QL4, C2orf72, C3orf18, C3orf38, C6orf47, CALCOCO1, CAMKK1, CATIP, CBY1, CCDC142, CCDC149, CCDC150, CCDC28A, CCDC71, CCDC85B, CCL19, CD226, CD276, CDC123, CDC25A, CDC37L1, CDH18, CDK5R2, CDS2, CENPM, CENPO, CENPT, CEP170B, CGREF1, CHD6, CLEC3A, CLIP2, COPS3, COTL1, CSMD2, CTNNA2, CUL9, CWC27, CYB561, CYTIP, D2HGDH, DAPK1, DAZAP2, DDAH2, DDIT4, DDR1, DDT, DECR1, DECR2, DENND1B, DENND3, DGKH, DHFR2, DHX58, DIDO1, DIS3L2, DLG2, DLX1, DMRTA2, DNAAF10, DNAI2, DNAJA4, DNM1, DNM2, DNMT3A, DPP6, DPPA2, DPT, DVL2, E2F1, EBF3, ECE1, EFNA1, EGFL7, EGFR, EIF4H, ELOB, EML2, EMP1, EMX2, EPB41, EPS8L2, ESF1, EVA1C, FAM133B, FAM167A, FAM193A, FAM219A, FAM234B, FAT4, FCHSD2, FEZF1, FLCN, FLNB, FLT1, FOSB, FOXD4L4, FOXRED1, FPGS, FSTL3, FXR1, GABARAPL1, GADD45B, GALNT11, GALNT16, GANAB, GATA3, GCNT3, GCOM1, GLRA1, GOSR1, GPR61, GRM5, GRN, GYG2, H2BC15, HDAC6, HDAC8, HERC1, HERC3, HLA-E, HLX, HMGN1, HNRNPH2, HOXB6, HR, HS3ST1, HSPA4, ID3, IFI35, IFNAR2, IL10, IL11, IL1A, ING4, INHBA, INO80E, INPP5D, IRF4, ITGA3, ITPRID2, JADE2, JPT1, KCNB1, KCNJ2, KCNJ3, KCNJ8, KDM4C, KIF19, KLC1, KLF4, KLHL18, KLK12, KRT32, KSR1, LARGE1, LARP1, LCLAT1, LENG8, LEPR, LHX5, LILRB2, LMAN1L, LMNB1, LRP1B, LTB, LUC7L3, LYPD1, LYSMD4, MACO1, MAFK, MAG, MAGI1, MAN2B2, MAP2K7, MARVELD2, MBD5, MBD6, MCTP1, MDFI, MEGF8, MEIOC, METTL1, MICAL2, MKNK1, MLPH, MMD2, MPEG1, MRPL22, MSN, MTA2, MTBP, MYH11, MYL6B, MYO7A, MYOM1, MYOZ1, MZF1, NAA50, NADSYN1, NCKAP5, NCOR1, NGFR, NOD2, NOL3, NPRL3, NR4A1, NRBF2, NRG3, NRSN1, NSD1, NTN5, NTNG1, NTRK2, NUP205, NUP98, NXPH3, OLIG3, PACRGL, PAPSS2, PAQR9, PARP10, PATZ1, PAX2, PAX5, PBX2, PCTP, PCYOX1L, PDE2A, PDE3A, PDE4A, PDLIM2, PEG10, PHF14, PHF2, PHLDB2, PHLDB3, PHTF2, PIK3R5, PKHD1, PLAAT2, PLAU, PLB1, PLEKHG5, POLR2H, POMP, POPDC1, PPIF, PPP1R12C, PPP1R8, PPP3R1, PRKCD, PRKCH, PRMT6, PRMT8, PRPF19, PRPF3, PRR15L, PRTFDC1, PSMB2, PSMD10, PSMD3, PTK7, PTPRH, PTPRJ, PYGL, PYGO2, PYY, RAB30, RAD51B, RALGDS, RANBP3, RAPGEF3, RASSF8, RBBP5, RBFOX1, RBM25, RBM41, RCC1, RCOR3, RHOB, RHOBTB3, RIC8B, RIPK4, RPP25L, RPS15A, RTL6, RUNX1, RUNX2, S100B, S1PR5, SAP30BP, SART1, SCAMP5, SCN2A, SCN8A, SCUBE3, SEC31B, SELENBP1, SEMA3B, SEMA6C, SERPINE2, SERTAD3, SETD1B, SF3B1, SFI1, SFXN1, SGCD, SH3KBP1, SIRT2, SIRT5, SLC17A4, SLC1A6, SLC22A16, SLC27A2, SLC2A14, SLC2A3, SLC35F3, SLC37A1, SMAD7, SMARCE1, SMCO4, SMG7, SMYD2, SNRNP27, SNX17, SON, SORBS3, SOS2, SOX7, SPOP, SPSB3, SPTB, SPTSSA, SREK1, SRGAP3, SRP19, SRPK2, SSH2, STAB2, STMN2, STXBP3, SUCO, SUGT1, SULT4A1, SUPT4H1, SZRD1, TAF5, TARS3, TASL, TBC1D30, TBL3, TBX2, TBX4, TCF20, TDRD5, TENT4A, TESK1, TET2, TEX13B, TFAP2B, TFAP2E, TM7SF3, TMEM107, TMEM14B, TMEM220, TMEM248, TMEM41A, TMPRSS6, TMX2, TNFRSF10D, TNFRSF13B, TNFSF11, TNPO2, TNR, TNRC18, TNS2, TOM1, TPD52L2, TPD52L3, TRAK1, TRIM27, TRIM41, TTC5, TTLL4, TUBB6, TUSC2, TXNDC2, TYMP, U2AF1, UBE2B, UBE2E2, UBE2F, UBE2H, UBE3B, UBXN1, UEVLD, USHBP1, USP1, USP20, USP3, USP48, USP9Y, VAMP1, VAV2, VCF1, VTI1A, VWA5B1, WBP1L, WDFY4, WIPF1, WNT9B, WT1, WTAP, XRCC4, ZBTB34, ZCCHC4, ZDHHC11, ZDHHC5, ZFAND6, ZFYVE1, ZFYVE21, ZMYND11, ZNF212, ZNF418, ZNF462, ZNF593, ZNF644, ZNF678, ZNF7, ZNF746, ZSCAN25, ZSWIM8
Column: SupplementaryTable6.xls-Supplementary_Table_6b-Supplementary_Table_6b_The_target_genes_of_miRNA_1470_in_database
Caption: (http://www.microrna.org). There were 5,247 target mRNAs of miR361-3p, and 526 target mRNAs of miR1470 (**Table 6**)

Genes (571): AAGAB, AAK1, AARS2, ABCC3, ABCF2, ABCF3, ABHD2, ABRAXAS2, ACOX1, ACTR1B, ADAM7, ADAMTS1, ADAR, ADCY6, ADH1A, ADH1B, ADO, AGBL5, AGR2, AOPEP, AP2B1, APOL1, APOL2, APOL3, ARHGAP21, ARHGDIA, ARHGEF1, ARID3B, ARNT, ARRDC2, ARSA, ASXL2, ATF5, ATG16L1, ATP5F1E, ATP6AP1, ATXN1, ATXN7L3, B2M, BACE1, BAHD1, BAIAP2, BCAS3, BCL2L11, BCL6, BCL9L, BIN1, BMPR2, BPNT2, BRD4, C11orf24, C1RL, C1orf21, C6orf89, C8orf82, CACFD1, CACTIN, CALR, CAMKK2, CASC3, CBFA2T2, CBR4, CBX7, CCAR2, CCDC117, CCDC159, CCDC57, CCHCR1, CD2AP, CD52, CD72, CDC42BPB, CDC42EP4, CDC50A, CDK5R2, CELSR3, CFAP298, CGNL1, CHMP7, CHTF8, CLCN6, CLDN15, CLDN19, CLEC14A, CLUH, CMTR1, CNKSR3, CNP, CNTROB, COASY, COPS8, COQ10A, COX4I1, CPT1A, CREB3, CRTAP, CSDE1, CSTPP1, CTDSP2, CTSB, CUL3, CYB561, CYP2E1, DAAM2, DAB2IP, DAP, DCAF8, DCP2, DDIT4, DDX19B, DESI2, DHCR24, DHRS12, DHRS4L2, DHTKD1, DNAJA3, DOK4, DOP1A, DPM2, DRAP1, ECHDC2, ECI1, EDC3, EDF1, EFHD2, EHMT1, EIF4G1, EMC2, ENTR1, EPC1, ERLIN1, ETNK2, EXOC4, EXOSC5, EXT1, EZH1, FAM168B, FAM219A, FAM32A, FAM8A1, FASTK, FBH1, FBLIM1, FBXO28, FEM1A, FHIP2A, FIZ1, FLNB, FNBP4, FOXJ3, FRAT1, FUCA1, FUOM, FZD4, G3BP2, GAA, GANAB, GAS2L1, GATAD2A, GATD3, GCDH, GCH1, GFOD1, GIGYF1, GLE1, GLRX5, GNAI2, GNPDA1, GNPNAT1, GOLGA8B, GOLM2, GOSR2, GPATCH8, GPR137, GPS1, GPT2, GRHPR, GRK6, GRWD1, GSK3A, GUCD1, H2AZ2, HAP1, HDHD2, HDLBP, HECTD4, HIF1AN, HLF, HMG20B, HPS1, HS3ST3B1, HTRA2, HTT, HYOU1, ICA1L, ICAM1, ICMT, IDH3A, IDH3B, IER5, IFRD2, IFT20, IFT81, IGF2R, IL1RAP, ILK, ILRUN, INPP5B, INSR, IP6K1, IRF2BP1, IRF2BP2, IRF9, ITGB2, ITM2C, ITPK1, ITPR2, KDM4B, KHNYN, KIAA0319L, KIAA1217, KIAA2013, KIF13B, KLF13, KLHDC8B, KLHL21, KLHL3, KMT2A, LAMP1, LARP1, LARP4, LASP1, LCP2, LENG8, LIMK2, LLGL2, LMBR1L, LMCD1, LPCAT1, LRIG1, LRMDA, LRRC59, LUC7L2, LYNX1, LYSMD2, MAFF, MAP1A, MAP1B, MAP2K7, MAP3K11, MAST3, MAT1A, MAT2A, MBD6, MED1, MEPCE, MFN2, MGAT4B, MIMS2, MINDY4, MKS1, MLEC, MOB1B, MOB3C, MOGS, MPND, MRPL37, MRPL43, MRPS25, MRTFB, MSANTD3, MSL1, MTHFR, MXRA8, MYADM, MYCL, MYO18A, NCOA3, NFATC2IP, NFE2L1, NFIB, NFYC, NIPSNAP1, NIT1, NR4A1, NUCB1, NUDT16, NUP160, ODC1, OGDH, OLFM2, OLFML2A, ORAI3, ORMDL2, OSBP, OSER1, PALM2AKAP2, PALS1, PAXIP1, PC, PCBP4, PCNT, PCSK9, PDCD2, PDGFB, PDIA4, PDPK1, PDXDC1, PDXK, PEF1, PEPD, PEX10, PFDN5, PGAM1, PGF, PHAF1, PIGO, PKLR, PKP4, PLA2G6, PLCB2, PLD3, PLOD1, PLRG1, PMPCA, PNKP, POFUT1, POLE, POLL, POLR3GL, POU2F1, PPM1B, PPP1R12B, PPP1R16A, PPP1R3B, PPP2R5A, PPP2R5D, PPP6R1, PRKACA, PRKN, PRKRIP1, PRMT1, PRR13, PRR14L, PRUNE1, PSAP, PSMB2, PSMC1, PSMD11, PSMD2, PSMD3, PSMD5, PSMF1, PSMG1, PTCD1, PTDSS1, PTGDR2, PTGR2, PTK2, PTK2B, PTP4A2, PTPN11, PTPRF, PUM2, PYCR2, PYGO2, RAB37, RAB43, RAD17, RAD23B, RALGAPA1, RALGAPB, RAPH1, RASSF7, RBFOX2, RBM33, RBM4, RBMS2, RCC1, REG4, REPIN1, RFFL, RGPD2, RGS16, RHBDD2, RIPK1, RNF213, RNF220, RNF43, RNF44, RNMT, ROCK2, RORC, RPS6KA1, RPS6KB2, RPTOR, RRP1B, RXRA, SCIMP, SCN1A, SCP2, SEC14L2, SEC61A1, SELENOO, SENP5, SERF2, SETD1A, SETD3, SETX, SGCD, SGSH, SH3PXD2B, SIK1, SIPA1L3, SIRPA, SKIC2, SLC1A7, SLC25A10, SLC25A11, SLC25A25, SLC28A1, SLC29A3, SLC2A10, SLC2A4RG, SLC35D2, SLC35F6, SLC43A3, SLC5A6, SLC6A6, SLC7A6, SLC8B1, SLCO2B1, SMARCD1, SMO, SMURF1, SNRPN, SNU13, SNX19, SNX30, SORD, SOX13, SPAG7, SPATA1, SPOCK2, SPRY4, SQSTM1, SRGN, SS18L1, SSRP1, SSTR1, ST8SIA1, STARD3, STAT2, STEAP3, STIMATE, STK35, STRIP1, STX10, STX16, SUCO, SUN2, SYDE2, SZT2, TAB1, TAF3, TAOK2, TARS2, TBC1D20, TBC1D5, TCAIM, TCEA3, TEAD1, TENT5C, TFB1M, TGIF2, THOC5, TK2, TLE1, TM9SF4, TMC8, TMED2, TMEM120A, TMEM184B, TMEM192, TMEM201, TMEM219, TMEM223, TMEM245, TMEM39A, TMEM63C, TMEM91, TMX3, TMX4, TNFAIP1, TNK2, TNS1, TNS3, TOP1MT, TOR1B, TP53INP1, TPP1, TPRG1L, TRAF3, TRAF3IP2, TRAF7, TRAK2, TRAM2, TRIM33, TRIM35, TRIM6, TRMU, TSKU, TSPAN17, TTC14, TTC31, TTC38, TTLL5, TTPAL, TTYH3, TXLNA, UAP1L1, UBE2G2, UBE2O, UBE3C, UBQLN4, UBXN11, UFM1, ULK1, UPF1, UPF2, UROD, USB1, VAMP1, VASH1, VIRMA, VPS11, VPS26B, VWF, WDR5, WDR83OS, WIPI2, WLS, XPOT, XRN1, YBEY, YEATS2, YPEL2, YY1AP1, ZBTB40, ZC3H11A, ZC3H3, ZC3H7B, ZFP36L2, ZFP64, ZFYVE27, ZHX3, ZMAT3, ZMAT5, ZNF106, ZNF318, ZNF384, ZNF490, ZNF512B, ZNF584, ZNF607, ZNF609, ZNF629, ZNF664, ZNF740, ZNF875, ZNRF3
Column: SupplementaryTable8.xls-Supplementary_Table_8a-Supplementary_Table_8a_The_overlap_of_target_gene_of_miRNA_361-3p
Caption: mRNAs of miR361-3p, and 71 target mRNAs of miR1470 were identified as miRNA-associated mRNAs (**Table 8**)

Genes (63): AGBL5, AGRN, ATM, ATP8B2, BACE1, BCAS3, CCDC28A, CDK5R2, CGREF1, CLEC3A, COPS3, CWC27, CYB561, DAZAP2, DDIT4, DECR1, EBF3, EFNA1, FAM219A, FLNB, FOXRED1, FXR1, GALNT11, GANAB, LARP1, LENG8, LEPR, MACO1, MAGI1, MAP2K7, MBD6, NR4A1, PAPSS2, PHF14, PPP1R8, PRMT8, PRPF3, PSMB2, PSMD3, PTPRH, PYGO2, RCC1, RHOB, RPP25L, SEC31B, SERTAD3, SF3B1, SGCD, SMG7, SON, SORBS3, SPTSSA, SRPK2, SUCO, TENT4A, TMEM14B, U2AF1, USP1, VAMP1, WBP1L, ZFYVE1, ZNF7, ZNF746
Column: SupplementaryTable8.xls-Supplementary_Table_8b-Supplementary_Table_8b_The_overlap_of_target_gene_of_miRNA_1470
Caption: mRNAs of miR361-3p, and 71 target mRNAs of miR1470 were identified as miRNA-associated mRNAs (**Table 8**)

Paper: PMC4094766
